Paper: PMC3371315 (part 1 of 2)
Source: Rummagene, which extracts columns of genes from supplementary tables. Genes are given as human symbols even where the study used another organism, and not in the table's order.

Column: NIHMS350140-supplement-15.xls-Sheet1-Supplementary_Table_8_Gene_Lists_for_GSEA_based_on_Charafe-Jauffret_et_al_2006_ECJ
Caption: on a subset of the classifying genes defined by Charafe-Jauffret et al. (ECJ) (8) (**Supplementary Table 8**)
Genes (305): CIRBP HPN F7 RBM14 FAM234B TJP3 FOXA1 IQSEC1 KIAA0232 NUCB2 SCUBE2 ELAPOR1 VPS37C FRS2 SLC25A44 KCTD15 ARHGEF26 ELOVL2 GALNT6 KDM7A LARP4B HMGCS2 SHTN1 CTXN1 DIP2C DOP1B GGA3 DNAJC1 MYCN EMP2 MAGED2 PTGDR MIF4GD P4HTM SNED1 HPX FBRSL1 LLGL2 KIAA0040 NPDC1 ARFIP2 MAPK9 KIFC2 MEGF9 RUSC1 CERS2 CACNA2D2 ATP6V0E2 PCP4 KIF12 SH3GLB2 PLXNA3 ESR1 WFS1 TOMM70 ENTPD8 LRRN1 ENTR1 EVL NKAIN1 SIDT2 SECISBP2 SPTLC2 POGZ RAB11FIP3 ARFGEF3 TC2N ADGRB2 RHOB ATP6AP1 AFF3 TBC1D30 KAT6B CERS6 ENPP1 PLEKHH1 SRRM2 DAAM1 BCAS1 ADCY6 RHPN1 LFNG DNAJA4 RNF103 NHERF1 MDM4 ZNF12 TRIM3 INTS3 NECTIN2 MGAT4A SNX27 NACA CCND1 GOLT1A TBC1D16 SYCP2 PYCR1 DUSP8 ZNF467 RDH13 INPP5J LRP3 ZSWIM8 ZNF296 TESK1 MYO5B KLRG2 DLG3 ABCG1 SHANK2 SCYL3 POMT1 MXRA8 RGL2 ANXA9 RABEP2 GARNL3 PCK2 ZNF74 MGRN1 RBAK MLPH GART ZFTRAF1 LZTR1 CD5 DDAH2 CXXC5 ULK1 CDC42SE1 CREB3L1 KLF2 DENND1A EPN3 HK2 PCBP2 DDX42 ABHD11 CTNND2 AR CISH RND1 ASB8 MCCC2 ABCA3 PTPRF PATZ1 ARID2 CCT6A TTC3 THSD4 SPATA2L ZNF703 VPS72 CCDC117 SLC4A8 CEP350 TGFB3 GPD1L PDCL3 PPP1R16A PLCXD1 NUDT4 IQCE AP1G1 CA12 TRPS1 ANXA6 CACNG4 SLC44A4 MYEF2 TENT5C GP1BB SLC2A10 USP42 MAPT ACVR1B LNX1 DEPTOR ISG20 ELL3 CREB3L4 GRAMD4 SEC16A DENND4A ETNK2 TBX3 RHBDF1 ABHD12 FGFR4 CHN2 KLHDC9 SLC16A6 KDELR2 INHBB MYO6 TSPAN15 DACH1 LARGE1 ZFYVE16 SOX13 NME3 RALGAPA1 STARD10 KRT19 ASH1L CRACD TBL1X ATP8B1 TGIF2 HMG20B UBN1 CYB561 RUBCN SFMBT2 BCOR TSPAN13 PI4KA USP7 GSE1 XBP1 SLC25A29 GSPT1 RAB40C BAZ2A SPDEF VIPR1 GPRC5C USP3 ERBB3 ZNF24 STRBP GTF3C1 CACNA1D GPR160 LUC7L3 SOX12 KATNIP CAPN9 PRR14 SLC38A10 SLC37A1 LMCD1 RAB3D SLC26A11 FZD4 NDUFS8 PRRC2C CAMSAP3 TADA2B AGR2 NLK RAB17 FRMD4A RSAD1 EPS8L1 MYB SLC35A1 SMARCC2 ANKRD30A HEXD TOB1 FAM110B ZNF398 POLE ZNF84 SLC38A1 SLC1A4 CLSTN2 ZNF444 CNNM3 CRNKL1 HIP1R SYNGR2 SLC7A8 PPP2R2C PREX1 SIDT1 ICA1 GGA1 GGCT PRRT3 SERF2 TTC39A PRKAG1 TTC9 UAP1L1 SLC24A3 ARF3 DNALI1 TFF3 GAMT RALGPS1 TFF1 PGGT1B FKBP4 PBX1 GATA3 BLNK TLE3 ASTN2 CACNB3 IVD PRLR

Column: NIHMS350140-supplement-15.xls-Sheet1-Unnamed_1
Caption: on a subset of the classifying genes defined by Charafe-Jauffret et al. (ECJ) (8) (**Supplementary Table 8**)
Genes (409): GPSM2 SERPINB5 FGG RALB TOX2 SPRY2 ARHGEF28 NNMT AMD1 YAP1 TMED5 YBX1 GBP3 ADA UBE2E3 MT2A MBNL2 IGF2BP3 PGM2 CASP4 PDZK1IP1 KLK10 VAMP3 HTRA1 GBP1 KRT17 KLK5 CFB HLA-E F3 GPM6B NRP1 CYLD ZDHHC2 FERMT1 CXCL2 CCNA1 NAB1 DGKA STAT3 COPS8 RGS20 SKAP2 NUDT15 AKR1C1 LUZP1 ETS2 GTF2B ZBTB16 RAC2 S100A2 REXO2 CD109 PKP2 MMADHC ADRB2 FZD6 ITPRID2 TGFBI LAMA3 COL4A1 ACTN1 SP100 BMP1 HOXA1 PSMB8 CFLAR NOB1 RRAS2 CASP1 SLC9A6 STK17A CXCL3 KRT6A S100A10 TWIST2 CSNK2A2 SLC25A37 PDGFC CHST6 FOXQ1 DSE CBR1 TRIM22 EXT1 PHLDB2 IFITM3 TAX1BP3 CAV1 TBC1D1 ITGA6 KRT15 DSG2 CALD1 MAP7D3 SFN CCDC28A ADORA2B KRR1 TNFAIP8 MET CDK6 PTPRM GNG12 SLC16A1 SDCCAG8 ZBTB38 ASXL1 CMPK1 HIF1A SPTBN1 DNAJB4 NFAT5 TGFA CLIC4 AXL CD44 CRK MYO1E MPPE1 C3 P3H2 NCK1 ARHGAP5 ZMYM6 HP1BP3 CLIP4 SRPX2 CCDC82 SMAD3 RBMS3 PRKD3 ALDH1A3 PERP AGPS CORO1C IFI44 FDFT1 NSFL1C CDC50A LOX RPL5 MFGE8 DUOX1 NDFIP2 INHBA PLS3 ANXA1 CHMP1B AKR1B10 TCEAL9 SMCHD1 OSMR FAS CDCP1 RUNX3 F2RL1 ETF1 MMP14 ELL2 PARP4 SLC6A15 TRIP10 SH3GLB1 PIK3CD C1S ITGA1 CYBRD1 GNA15 ADD3 NAV2 AKT3 TKT TBPL1 KIRREL1 HRH1 MAP4K4 LYN FKBP1A CDC42EP3 CFL2 MPZL1 FSCN1 SFRP1 TNFAIP3 PTGS2 SNX7 TWSG1 SVIL ALDH3A2 PLAT APOL6 RGS2 SOAT1 NR3C1 DCBLD2 RND3 GFOD1 SERPINE2 DOCK5 FHL1 BIRC3 NFE2L2 CRIPT KPNA1 ANXA4 SEPTIN10 SLC49A4 LAMC1 MDH1 MBNL1 KLF5 MT1H RBMS1 CHST3 GJB3 GLIPR1 LY6K SLPI EREG ITGA3 ANXA2 LARP6 FNDC3B IRX1 TRMT6 GALNT2 SAA1 DCBLD1 CDH13 ARAP3 TAP2 NAMPT MAML2 MT1E DSG3 RIOK3 CLMP STAT4 PKN2 OGFRL1 FBLIM1 FAP SCHIP1 GNAI1 RALBP1 SRI IL1A BIN1 ANXA3 TM2D1 B3GNT9 COTL1 NUP50 FAM171A1 CEBPD ATP1A1 ANKH SH3KBP1 KRT14 VSNL1 PDP1 IFIT3 CTSC PSMB9 IRS2 PLAU RBFOX2 WLS YES1 IL7R PSAT1 DCTD SRPX HOXA5 IL15 COL4A2 IL1RAP EGFR SOX7 ARPC2 SIRPA MSN PTK7 GABRE CAVIN3 PLSCR1 ETS1 STAMBPL1 CRYAB GSTP1 SNAI2 CDH3 TMEM154 GART MTMR2 IFI16 KRT16 BMAL2 KRT5 LAMB3 GM2A ANXA8 HMGA2 IL20RB PALM2AKAP2 WDR1 TLE4 PPP1R14C SACK1A CD14 DPYD IL18 MME BTG3 BICD2 SACK1D EMP3 DST B3GNT5 KIF1B PLA2G4A TLR2 NT5E ICAM1 DSC3 TGFBR2 TNFRSF10D AKR1B1 ESYT2 IGF2BP2 COL8A1 EMP1 EPHA2 CAMTA1 YBX3 TUBB6 BNC1 ELK3 BTN3A2 IFNGR1 RHBDL2 RIPK4 MICALL1 FSTL1 SAMD9 GPX1 CAVIN1 ITM2C DMD CAV2 PRNP ZC3H12C FRMD6 ATP1B3 RFLNB UBASH3B ADM AKR1C3 ATP10D FST FMNL2 FGF2 FGFBP1 LOXL2 LAMC2 LIPG KLHL29 NDEL1 IGFBP7 JAG1 PTPN2 C1R NMI MT1X IGFBP6 CD58 MDFIC ABCD3 IFI27 ITGB1 RGL1 BTN3A3 MT1G PHLDA1 PI3 FOSL1 LBH KRT6B RBM7 OSBPL3 GAS1 TRIM29 INPP1 ANTXR1 SLC1A3 SGK1 HOXA3 CCDC80 EHBP1 MYO1B B2M UPP1 CARD6 SERPINB2 FXYD5 CD59 PPP4R1 OSBPL9

Column: NIHMS350140-supplement-15.xls-Sheet1-Unnamed_2
Caption: on a subset of the classifying genes defined by Charafe-Jauffret et al. (ECJ) (8) (**Supplementary Table 8**)
Genes (383): TADA2B EMP2 MRFAP1L1 TSPAN1 ARFGEF3 PTGDR ZHX2 ABCA12 BCR CDS1 PRR15L PER2 CKMT1B TFF1 RERG ARHGEF5 MYLIP PKP3 GGCT CHMP2A GRHL1 GRAMD4 GPR160 MEGF9 GRHL2 BCAS1 KLRG2 JUP CNOT12 SPTBN2 H2AJ ALDH6A1 TNK2 PPFIBP2 RABEP2 CERS6 RAB25 IQCE FLAD1 SYMPK SPDEF PPP1R16A ABCC11 CDC42SE1 ATP6AP1 EPHB3 SELENOP GRB7 NOL3 GPHRB CDH3 ADGRG1 SORL1 ARRDC4 TRPM4 TUFT1 TLE3 FBP1 PNN TMEM125 TRIB3 OCLN RNF103 AP1G1 FUT1 MLPH RHOH EEIG1 TMC4 SYNGR1 BOLA1 PKD1L1 STARD10 PLXNB1 APH1A VIPR1 MRPL41 DCAF11 ELAPOR1 MGMT ULK1 SSH3 KIAA0040 IRX5 ST6GALNAC2 CNNM4 MMEL1 ZKSCAN1 ITPK1 CLDN3 CYP4B1 ERBB2 ABCG1 EPS8L1 RAB27B SPTLC2 ABAT ANKRD30A MYO6 CRABP2 MPP7 MSX2 SH3YL1 CLDN7 TSPAN13 CIRBP SUSD6 RHOB ERBB3 CCDC6 KIFC2 IDH2 TMBIM4 SLC25A29 CEACAM6 TC2N FAM110A GAREM1 GSPT1 MCCC2 ERP29 RALGPS1 ELL3 ENTPD2 ZNF467 FXYD3 SMPDL3B SSR4 CBLC RAB17 NEBL MINDY1 CSAD FKBP4 ZXDC ZNF74 NHSL3 DUSP16 LNX1 S100A14 EPPK1 PRKD2 TOX3 MYO5C ATOSA SYNGR2 TMEM79 CLDN4 FRAT2 ROGDI MYH14 BLNK ZNF165 ESR1 BLVRB MYO5B TOB1 TENT5C SLC37A1 PROM2 LLGL2 FAAH MGAT4A SETD6 SPATA2L IRF6 MARVELD3 ELMO3 SCYL3 TMED3 ZCCHC8 ST14 USP18 PLEKHA6 ARF3 SACK1H VRK3 AZGP1 EFHD1 COMMD3 SIDT1 MREG GSTO2 RHBDF1 MAL2 ARHGAP8 FEM1B KRT19 DLG3 PPP1R3D SEMA3F ANK3 HILPDA RAB40C DDR1 CAMSAP3 UBQLN4 OVOL2 EXPH5 CDC50B MYO1D AGR2 SLC44A2 RAB5B PATJ CREB3L4 MYB CARD16 IGFBP2 OVOL1 CD24 PPCS CYB561 DBP CRIP1 PRRG4 EPCAM CRYBG2 PRODH KRT23 FGD3 TFF3 ESRP2 H2AC18 ASB8 CCDC97 GALNT6 SLC29A2 CRIP2 PPM1H NME3 DOK7 CHD2 SEMA4A S100P SLC16A14 PREX1 MB RAB11FIP4 LYPD3 LIMK2 SERF2 ZFTRAF1 ZBTB7B CLN3 MARVELD2 SYCP2 CTNND2 CGN PEX11B RUSC1 PAQR4 FOXA1 RHPN1 FANCF SEPHS2 ANKRD22 TM7SF2 TTC9 PLXNA3 TTC39A CEBPA CACNA1D TRAF4 BIK ARRDC1 PCDH1 SLC35A1 SYT7 COG7 ALDH3B2 CACNG4 ENPP5 BLOC1S1 SUOX NR2F6 MAP7 ALDH4A1 F11R RASEF CAMK2N1 TBC1D30 RGL2 CACNB3 PDCD4 DNAJA4 XBP1 KDM7A GOLT1A ZNF24 SLC7A8 TMT1A INPP5J SSBP2 TMPRSS2 PRLR PLA2G12A ICA1 VAV3 FCSK DENND1C DAAM1 SPINT1 RAB3D TRAPPC6A PTPN6 ADCY6 GPD1L NECTIN4 CA12 NPDC1 SCAMP2 HOOK2 ANXA9 DENND2D MUC1 TPD52L1 RBM47 TSC22D3 LMTK3 MED28 NHERF1 SHANK2 PLEKHF2 ELF3 TRIM3 EPB41L5 PRSS8 CHN2 CADPS2 ISG20L2 RPS6KA5 SPINT2 GGT6 SELENBP1 PADI2 TMEM183A ACVR1B SIGIRR PATZ1 LAD1 ULK3 SERINC2 SYTL1 GATA3 MCF2L AP1M2 JTB BSPRY INHBB CDH1 RMND5B ARFIP2 P4HTM PGAP3 EHF ABHD11 TRPS1 EFNA4 MKNK2 CYB5A SH2D3A EPN3 SOX13 GLYATL1 TJP3 TMEM134 FA2H ENSA KATNIP ESRP1 DNAJC1 LSR EPHA1 PPP2R5A S100A8 PCK2 GPR157 WFS1 ATAD5 SULT2B1 CHMP4C TMPRSS13

Column: NIHMS350140-supplement-15.xls-Sheet1-Unnamed_3
Caption: on a subset of the classifying genes defined by Charafe-Jauffret et al. (ECJ) (8) (**Supplementary Table 8**)
Genes (413): FOSL2 EPHA2 VPS54 TGFB1I1 MCAM RPL5 RGS2 BACH1 DPY19L1 TWSG1 IPO5 PROS1 COL4A2 FMNL2 RBMS3 NDEL1 CHST2 HSD17B11 ILF3 INPP1 OSMR AKT3 CNRIP1 CEP170 HAS2 ARSJ BDNF PMP22 VIM NONO CDH11 NAP1L5 PLAU SEPTIN6 CSRP2 WRAP53 PDE7B CRTAP VCL B3GNT9 PRNP COL4A1 CDK6 F2RL2 RNF182 CD44 LTBP2 NOL9 GULP1 P3H1 ITSN1 DEPDC1 KIF3C SYDE1 ANXA2 IGFBP7 ATM SLC35B4 LUZP1 PNMA2 SGK1 CMTM3 PDGFA AP1S2 NUP88 PHLDB2 ELAVL1 UPP1 MRC2 MTMR2 PPP1R18 ITGA1 LARP6 PTTG1 FEZ2 FXYD5 SDCCAG8 PICALM ANXA5 GNG2 TFPI MAML2 TNFRSF10D SERPINB1 AXL NECTIN3 PPP4R1 AKR1B1 TGFB1 NT5E BIN1 ANLN MALT1 CHSY1 CPNE2 HMGA2 FBN1 COL6A3 IFNGR2 SDCBP NR3C1 PDP1 DPYD GLIS3 ETS1 RGS4 NDC80 CAV2 AHNAK2 ACTR2 RAB8B ANXA1 STAMBPL1 EPB41L2 FOXQ1 PSMB2 LBH SLC25A37 INHBA COL6A2 MSN ADAMTS5 BCAT1 FSCN1 ELK3 FAT4 AGPS CUL4B NMNAT2 SV2A SOCS3 GLS TUBB6 EIF5A2 FLRT2 NNMT ANTXR2 TYMS G0S2 MXRA7 DSE ARHGAP21 SH2B3 CHST3 IGF2BP3 DZIP1 TNFAIP3 ANKH ZCCHC24 MAPRE1 HJURP AIDA RALBP1 MET TOX COL13A1 PSMB6 ENG ABCC4 PYGL SKP2 KLHL29 UBE2S MCFD2 NCAPG STK10 TRAM2 EHBP1 PAPPA TLCD3A NMT2 FOSL1 ATP10D MPP1 ANTXR1 FSTL1 LDHB KPNB1 CTNNAL1 SPDL1 ETV5 TRAF3 MPRIP IGF2BP2 SH3GLB1 LHFPL6 CORO1C GPR176 WASHC4 GLIPR2 ADORA2B STK17A PDGFC INCENP PIK3CD CD99 IL15 FOXC1 CALD1 CDKN2C IGFBP6 DCBLD2 FLNC BNC2 CKAP2L COL6A1 LRRK1 ASXL1 PTX3 NUP155 CTSC FGG IRAK2 STX2 ASB1 CENPV POGLUT3 TIMP2 PMEL IL7R FST EDIL3 ECHDC1 SRPX POPDC3 NOL7 SLIT2 EMILIN2 PTPRM GFPT2 EXT1 BASP1 DNAJB4 TGFB2 PSMD1 CXCL2 ZDHHC2 NRP1 TTL SEMA3A BCHE ITM2C MARVELD1 FBLIM1 CORO2B CAVIN2 UBASH3B DNM1 MAP4K4 TGFBI ALPK2 COL5A1 AK5 FHL1 PIM1 DAB2 ITPRID2 SERPINE1 IL6 SACS TGFBR2 KCTD12 HEG1 S100A2 SPAG9 GJA1 CDC27 NEXN TEAD1 GALNT2 TWIST2 EIF4A1 CCDC82 LOXL1 CAVIN1 RAI14 ITGAV GADD45A FAS MTCL1 ALKBH5 LOXL2 PARVA KRR1 LAMB1 TPM1 LIX1L PABPC4 PFKP TOX2 EGFR TCEAL9 MAP1B APCDD1L NAB1 SNRPD1 DKK3 ANKRD28 SHOX2 CMTM7 ERFE ACTN1 MID1 UBLCP1 WLS MDFIC GSTP1 B3GNT5 PAFAH1B1 CAV1 PRKD3 SNX7 RFTN1 AKR1C3 HACD1 EFEMP2 PSMB9 FZD2 JAG1 ACTG1 MYLK RAB31 TAP2 BICD2 PDE4A CLMP PTGS2 KIRREL1 TBC1D1 CCDC50 WNT5B SNAI2 NAV3 DOCK10 PXDN TMEM158 SERPINE2 FZD7 GNAI1 IKBIP PLP2 ACTA2 SGCB EXTL2 ADD3 GPR161 RAB34 SLC16A7 SMAD3 FER RGS20 QKI BAG2 FAM20C IL11 GPRC5B CASP1 PALM2AKAP2 LYN MMP2 CDC20 ZIC2 CRIM1 SPARC AKAP12 PLAT SFPQ ARAP3 NR2F1 MAP7D1 EMP3 GSDME ZMYM6 SH3KBP1 CYP26B1 EYA4 GNG12 HTRA1 PHLDA1 PRKCA TIMP1 P3H2 ZC3H12C PDE3A GNG11 MFGE8 HRH1 TRIO RTN4 CAVIN3 FOXF2 TUBB BUB1 FLI1 FHOD3 ZYG11B DMD CFL2 BIRC5 SFRP1 PFAS IFI16 C1S GRK5 NAV1 BMAL2 SPRY2 NID2 RFLNB PLK1 LAMC1 FAM171A1 SPTBN1

Column: NIHMS350140-supplement-14.xls-Sheet1-Supplementary_Table_7_Gene_Lists_for_GSEA_based_on_Neve_et_al_2006_RN
Caption: Neve et al. (RN) (7) that discriminates basal A, basal B, and luminal subtypes (**Supplementary Table 7**)
Genes (29): EPN3 EFHD1 SELENBP1 XBP1 ERBB3 KRT8 CA12 NHERF1 GSE1 MLPH NEBL FOXA1 AGR2 ALDH6A1 PRR15L GPD1L TJP3 TOB1 GALNT6 ALDH3B2 KRT19 AP1G1 RHOB TFF3 GATA3 TTC39A SPDEF TFF1 PBX1

Column: NIHMS350140-supplement-14.xls-Sheet1-Unnamed_1
Caption: Neve et al. (RN) (7) that discriminates basal A, basal B, and luminal subtypes (**Supplementary Table 7**)
Genes (89): ST6GALNAC5 BTG3 CBS KLK8 C3 HERC6 APOBEC3B IFI44L ISG15 PDZK1IP1 SRD5A1 CHI3L1 CALB2 MGP IFI44 KLK5 MTAP NAB1 HLA-F MX1 KRT6B NDC80 PRNP CRYAB ANXA3 PSPH EN1 S100A2 IFITM1 PELI1 FNDC3B SCHIP1 ANXA8 LYN SERPINA3 RTP4 TRIM22 IRF9 HLA-B PTK7 PSMB9 HLA-C PAM FXYD5 JAG1 RARRES1 HDGFL3 CALD1 SOX9 MBNL2 IFI27 ANXA1 IFITM2 DSC3 VGLL1 LCN2 PDP1 GBP1 CD58 KRT17 TBC1D1 HLA-G RCAN1 LAMP3 CDKN2A KRT5 PIM1 IFIH1 TRIM2 GABRP KRT23 MET IFITM3 TRIM38 MSN RIGI TF ALDH1A3 PLSCR1 PLS3 KLK6 CHST6 HLA-A KRT16 NMI SLPI SERPINB5 ARHGEF9 SFRP1

Column: NIHMS350140-supplement-14.xls-Sheet1-Unnamed_2
Caption: Neve et al. (RN) (7) that discriminates basal A, basal B, and luminal subtypes (**Supplementary Table 7**)
Genes (78): GLS IMPA1 POLR3G TGFBI IGFBP6 CAVIN1 SPDL1 PDLIM7 ELK3 TUBB6 VEGFC IGF2BP3 AHNAK2 COL4A1 TGFB1 TGFBR2 CAVIN3 GNG11 SUMF2 FLRT2 CAV1 MLLT11 NT5E NMT2 NNMT UPP1 PFAS VIM AXL SH2B3 EPHA2 VCAN EMP3 BIN1 PLAU PALM2AKAP2 PROCR CORO1C LOXL2 NECTIN3 TWIST1 CD44 SACS TMEM158 ANPEP RAB32 FOSL1 B3GNT9 FSCN1 SGCB GJA1 SGK1 PHLDA1 IGF2BP2 SNX7 DSE TGFB1I1 TPM2 KRR1 MALT1 FBN1 GNG12 GSDME MAP4K4 MT1E ZEB1 SNAI2 HMGA2 COL4A2 SERPINE1 GPD1L FSTL1 CAV2 LHFPL6 AKR1B1 BAG2 DKK3 CTNNAL1

Column: NIHMS350140-supplement-14.xls-Sheet1-Unnamed_3
Caption: Neve et al. (RN) (7) that discriminates basal A, basal B, and luminal subtypes (**Supplementary Table 7**)
Genes (167): GNG11 IGFBP6 HLA-G JAG1 CALD1 LCN2 KRT16 FNDC3B RTP4 PELI1 IFI44L ANXA8 EMP3 CHST6 NMT2 MT1E COL4A1 TPM2 BIN1 KLK6 NDC80 DSE SOX9 PSMB9 GJA1 ISG15 APOBEC3B MAP4K4 VCAN FBN1 PROCR PAM HMGA2 KRT6B KRT23 TBC1D1 RCAN1 IFI44 MSN NECTIN3 MET GSDME TGFBR2 HLA-A CRYAB KLK8 CAV1 LOXL2 NAB1 PDLIM7 SFRP1 RARRES1 VGLL1 MTAP FXYD5 TF SACS IFITM2 IFITM3 AXL CAV2 DSC3 AKR1B1 TGFB1 SNAI2 KLK5 SLPI HERC6 MBNL2 SERPINE1 CD44 CTNNAL1 TGFBI ARHGEF9 COL4A2 RAB32 FSCN1 ANPEP NMI SGCB IGF2BP2 GABRP CAVIN1 VEGFC IFI27 IGF2BP3 SGK1 PLAU TRIM38 ZEB1 SUMF2 ANXA3 TUBB6 MALT1 ANXA1 KRR1 ALDH1A3 C3 TMEM158 PLSCR1 MLLT11 PHLDA1 TWIST1 S100A2 LHFPL6 KRT17 LYN TRIM2 KRT5 CORO1C PRNP TGFB1I1 HLA-C PLS3 IMPA1 IFITM1 CHI3L1 AHNAK2 MX1 MGP DKK3 BAG2 CBS EPHA2 SRD5A1 FOSL1 SCHIP1 PALM2AKAP2 SERPINA3 FLRT2 SNX7 PFAS IRF9 CD58 HDGFL3 PIM1 GLS GPD1L PDZK1IP1 NNMT CALB2 UPP1 LAMP3 CAVIN3 TRIM22 RIGI NT5E IFIH1 SERPINB5 VIM PDP1 POLR3G PTK7 ST6GALNAC5 SPDL1 GNG12 EN1 HLA-F GBP1 BTG3 HLA-B FSTL1 CDKN2A B3GNT9 ELK3 SH2B3 PSPH

Column: NIHMS350140-supplement-11.xls-MCF7-T47D-SK-453_Up_SK-453_xls-Supplementary_Table_4_ER-negative_FOXA1_signature_Genes_increased_only_in_MB-453_and_SKBR3_cells_with_knockdown_of_FOXA1
Genes (141): PM20D2 BET1 CEP44 CYP2R1 NUP58 CRB1 PSORS1C2 NUP153 ATP6V1G2 FOLR2 ATP2A2 PDZK1IP1 PYROXD1 ANKRD12 RGS5 GGTLC2 MUC20 CDK5R2 ZNF670 PON3 IKZF4 ACOT2 RPL15 USP54 APOC2 TMED5 COL5A2 EDDM3A DHFR CLDN8 NRIP1 PLAAT5 ATP1B1 SPIN4 PRKAA1 TTC21B CD200 HACD2 ERAP1 TCTN1 RCCD1 KLF11 SRCIN1 ZNF138 TLR5 PDCD5 KLHDC7B NECAB1 RETREG1 LMBRD1 SCCPDH USP34 ATP8B3 TRIM29 TOX2 S100A2 SCGB2A2 ZC3H6 PEAK1 MSANTD4 PIERCE2 ATG4C NDUFB3 RPL38 PRKCE RINT1 DYNLT1 ADAMTSL1 LRRC75B NUP43 NUDT21 BCL6 NUDT12 LIN7B KLF6 TRIQK OAZ3 SDR16C5 MTMR4 RNF141 GAPT MTERF1 STMP1 TRIM47 HAUS6 RIDA IRF2BP2 TMEM209 SYT15 GGT1 ALG6 GGTLC1 ITGB3BP KLHL29 KRT9 MS4A1 IVNS1ABP MECOM ULK2 MYLK TMT1A TMEM121B GPHN SRP9 AKR1B1 IMPA2 STOX2 UMPS MRRF TMA16 AAMDC RCOR3 USP48 SP3 ZNF100 MPIG6B ANKRD29 XPNPEP3 ABCC12 P4HA2 PPP1R18 TACR1 PXMP2 ABAT ATPAF2 ZSCAN1 EFS CRIP2 ARHGAP20 STMN3 DHTKD1 ASB13 ITGB2 CD163L1 CTDSPL2 CDKN1C SDK2 ARRDC3 EXOSC6 JAKMIP1 HESX1

Column: NIHMS350140-supplement-9.xls-MCF7-T47D-SK-453_Up_MCF7-T47D_x-Supplementary_Table_2_ER-positive_FOXA1_signature_Genes_increased_only_in_MCF7_and_T47D_cells_with_knockdown_of_FOXA1
Genes (800): ANKRD13A CAPRIN2 MAP3K3 CCDC87 STBD1 YWHAB PDK2 SRPRA ZNF136 FBXO33 CHERP UPF3A SEC23A PGM1 TACSTD2 SPAST LIN7A AGAP4 ARHGAP21 ZNF500 SNX3 USP36 KANSL1L SORBS1 PPP1CB SQSTM1 HELQ ADAP2 GABARAP AFTPH DDR1 SLC46A3 CLBA1 MINPP1 ARHGAP12 DNAJB4 RAB12 ZFYVE1 EPHX1 PCOLCE2 GPNMB AVIL WDR91 MTHFR GOSR1 PPP1R37 MTG1 LNPEP SAXO2 SYNJ1 PIN4 RBPJ RAB21 SMYD3 MAML1 BSG SNRPA1 NRDC ZNF169 NKX3-2 ATP8B1 EIF2AK3 ZBTB43 PSMD5 FARP2 ZZEF1 SS18 CYB5R1 SDCCAG8 CLTA AP3D1 TLN1 PLK2 HS2ST1 CFAP91 BBOF1 DNAJC4 RLBP1 HOXC13 GLB1 STAT3 GHR SLC30A5 PARN ZNF287 DDX27 MR1 LAMTOR3 CERT1 ZDHHC7 MLF1 CFL2 CTTN SASH1 VTCN1 TMEM50A ARF4 TMEM150A RTCB JADE3 GALNS MED26 ALKBH1 NEK11 TRIM69 DRC3 PDCD6IP HTATIP2 AMIGO1 DOCK8 CRYGS NCOA4 EXOC4 ZBED4 ERICH6 FECH ABCC5 FBXO3 GOLGB1 TUT7 NCKAP1 ITSN2 ST13 SOX13 USP6NL SLC15A4 ARF3 PGPEP1 ANK1 CTDP1 SLC30A1 SKAP2 KLHL12 PTPRJ ZNF79 EMC1 LRRC17 AHCYL2 XPR1 MKRN2 TMED6 LSR SLC31A1 SEC24C IL27 TJP2 LRRC1 TSPAN15 BCL2L10 TOR1B HGS SARAF AGPAT1 ARMC9 TAF4 SERTAD3 ZGPAT CTSO ZBTB20 MORF4L1 MANBA BAIAP2 SLC71A1 CTR9 CTNNA1 SELENOI CITED2 ANXA5 TFIP11 DCAF7 ZNF544 AFF4 UBE2D3 MAFG ENO1 TMED9 SKP1 KRT18 RAB11FIP5 PHF20L1 NUDCD3 KRTAP6-3 NPHP1 OAZ1 UPP1 GPR87 IPO4 MYO1F GGNBP2 FNBP1 HARS1 FIG4 TMEM45B PLRG1 FOXO1 TAF6L QSOX2 YY1 ZDHHC9 CYB561 BIN1 DCTN4 NACC2 R3HDM2 PHAF1 DOCK9 ZNF419 EIF5B RBMS1 SPTBN5 NSF DNAJB12 OS9 RPN1 STK3 RBCK1 MAP3K13 AK2 CTSB ADAM9 MARK3 ULK4 MIB2 SNX12 ANKFY1 GOLGA1 ZNF740 IFT88 ZYG11B ASAP1 SUPV3L1 NACC1 GTF2IRD2 STRAP SH3GL1 MAP4K4 DRAM1 GDAP2 PGM2L1 ABTB3 SLC23A2 OSBPL11 HSPA1A HMGCLL1 SLC11A2 ATP10D GAPVD1 ZNG1A DDX54 MAP3K4 TMEM201 ARMH1 LHPP HERC4 FLVCR2 CIMAP3 PHLPP2 ACAA1 MT-CO1 RELCH FOXD4 DNAH7 SERINC5 CAP1 FBXL2 YWHAZ NUMB DCAF13 CAPZA2 MANSC1 ABCA1 SMAD2 PPP2CA TMEM250 PGRMC2 GALNT6 ZC3H13 USP25 RBM27 FAM194C L3MBTL1 ANGEL1 UCP3 NUDT4 DCBLD2 PIK3C2B DDX24 CLK1 EFNB2 PRR13 NKIRAS1 RPS13 ITPR1 TMEM42 GPR155 RAB14 ATG4A ZDHHC21 SEC23B HTATSF1 SOBP WWOX PIAS1 CA5B RIOK3 BEX4 NBAS EIF3F CCDC186 INPP5K SLC25A44 PIGM CRIM1 SLC29A3 SLK LAT ZNF791 IFNGR2 DNAAF10 HERC3 AMPD3 EXTL3 ZBTB48 PXN PRDM2 BCAR3 SMAD3 ST14 EARS2 RHOBTB3 SAFB2 LRRFIP1 TCTN1 ANXA11 G3BP1 MKNK1 MKNK2 SESN2 RMDN3 ASCC3 DIABLO CASP9 LRP11 PCDHGA8 ITGB1 MTERF4 TSPYL2 SCAPER SPTLC2 RBBP5 AVL9 EPHA2 CAT ZSCAN32 GEMIN8 RABL3 FBXO38 TMEM184C PURA TRAPPC12 GNPDA1 TP53 EZH1 TMED10 CDC50A TARS3 COQ7 RNF146 CAST YTHDF3 PTPMT1 SRGAP1 PALM2AKAP2 ITGA3 ZNF224 HSBP1 APBB2 PCDHAC2 RABGAP1 VCL HNRNPLL TNKS2 PRKAB1 SNX25 MCFD2 NPR3 MAGT1 HIVEP2 MYO1E FAM209A CAPS COPB1 MAU2 YIF1A ZNF266 ADAM10 GRIPAP1 NDUFAF6 ALG2 APMAP KCTD5 F11R BIRC6 ATP6V1A XPO5 TMEM248 COQ10B PTPN6 MAP7D1 STAU1 WDR77 PIGG BBX UBAC2 ARHGAP5 REC8 PRKG1 LPXN NUFIP2 MORN5 DEXI WDR5B ATP6V1C1 BTRC ZNF75D ARPP19 HSPA4 ATMIN CIITA TRPC1 TBC1D3B EMC4 TFAP2A RAB11A ZNF211 ETNK1 COG2 RUNDC3B CLCC1 KMT5B SRP54 TMEM33 RNF123 TMOD2 SELENBP1 VPS35 PLAU ADPGK DKC1 NPY1R SDF4 OSBPL2 BCAS3 L3MBTL2 TMEM88 GLIPR1L2 YPEL2 MALSU1 MUL1 KHDC4 UBTD2 ELF3 PLA2G4C TMEM79 ZNF433 EIF2B4 FCGBP FAM8A1 ZCCHC7 SYNRG RCCD1 MAP1LC3B STXBP1 TSLIG3A GBA3 ZNF417 POFUT2 DICER1 CUL7 ZNF394 RHOBTB2 TRMT2A ACOX1 DCUN1D2 IREB2 CSRNP2 DNAJC1 MAP3K14 UBQLN1 PCSK7 BACE2 YTHDF1 MEF2A HSPB1 PAK2 MCPH1 PGLYRP4 HINFP AP3M1 SUCLG1 GPRC5A FAM120B PUF60 SLC25A21 GABARAPL1 ZNF263 RAB6C JAZF1 PALS1 CFAP251 ENC1 PCDH7 RBBP6 GNS UBXN2B AK8 UBE4A ZDHHC5 SESN1 AGRN API5 HSPA9 EDEM3 EIF3C GARIN1B SNX19 DHX32 TBC1D32 FAM3C ZMAT3 ILDR1 DNAJB2 HIPK1 PFKFB2 IK PPP1R11 ANKRD42 CLCN5 FUCA1 AKAP13 KIDINS220 USP40 ZNF490 RMND5A ME2 MMAB GBF1 RAF1 PMVK TM4SF4 SLC22A1 TMCO6 SPTAN1 ITGB8 PDPK1 SLC66A2 TTC9 CEP164 TTC6 IFT56 ATF6 EPB41L5 RNF43 PIK3C3 RBKS ENTPD6 NPFF TYW1 SEC31A NEU1 RBL2 BICDL2 CLTC RNF14 TSPYL1 TFG TRMT61A LPA ATP6V1D TSC22D4 PPP3R1 RHOQ RPRM COX4I1 ZNF528 SLC35D1 BUD23 MIA2 TRAPPC11 DHX29 SOCS6 ATP6AP1 DCAF12 CBLB HSPA1L NCOA3 ASAH1 CA13 TCP10L ID3 GPR146 NF2 PPP2R1B GSR SEC23IP ZNF451 PRRC1 WDR45 RC3H2 WBP1L EIF2AK1 QSOX1 CA11 RIOK2 RGS2 CEP19 TSPAN31 PDE4DIP ALDH5A1 GPRASP2 DHX40 GALNT2 HDAC5 CRACDL CC2D1B UXS1 FTO FAM171B RAB29 GNG12 RGL1 DRC4 MED8 FGF12 MYO1B TERF2 MPHOSPH8 RRP9 PLD1 ZMYM6 SIK2 PICALM ZER1 GRIN2C ZMYM4 CCPG1 RTL5 UBE2J1 ATP6V0D1 ZRSR2 TOR1AIP2 C2CD2 PAFAH1B2 PPP6R3 TUBGCP5 TSPAN12 GPR37 RASEF FRMD6 AMN EIF3B ANKHD1 NPEPPS TEX261 LIPA SH3KBP1 HERPUD1 TBC1D10C GRB2 MED6 DNAJC25 ZNF549 TRIM44 MRPL49 B4GALT1 KIF1C EDARADD ATXN10 SLC25A43 ATXN7 TERF2IP CTAGE1 OSGIN2 ACSS1 NDFIP1 EXOC2 DEDD2 ID2 TCF15 C18orf32 CCDC120 KLC1 DCAF4 RHBDF1 CUL4B CCT8 MKLN1 DGUOK YBX3 KDM4C VTA1 OTUB1 TMEM203 MIPEP ITGB7 ZNF350 NPLOC4 TMEM108 PHF20 SREK1IP1 MTMR3 TRNP1 SCNM1 EXOC6B GOPC TTLL11 ANKRD35 SEMA3E PUM1 EPS15 STRN4 LMBRD2 AKAP8L KDM5B GHITM ATXN7L1 TPP1 SDE2 SLC39A2 LRP10 STOML1 ZNF571 IP6K2 PSME4 INTS15 ZNF485 CCNG2 WDR1 SAMD9 HCFC2 JHY GCC1 COPZ2 GTF2A1 RIPK4 ATP6V1E1 GYG1 ZNF524 PCSK6 MAN1A2 CHKA HARBI1 OTUD1 ATP6V1H RARS1 TPP2 EIF3D ACSL1 ZNF200 BGLAP SCIN CLP1 MFSD12 BFAR EGLN1 EXOC8 KLHL11 RNF19A EFNA1 TPRG1L RNF216 SRP68 APP TAOK3 CCNO SPAG9 ZNF440 DYNC1H1 LHFPL4 LONP2 ADI1 ENAH DOLK RSPRY1 SSU72 DCTN5 EFR3A LMBR1L ZNF83 KDM6B ARL15 ZNF347 ZMAT1 BRD3OS RIOX2 NBEA WDR20 DENND10 ZNF614 RNF125
